Paper: PMC9998527
Source: Rummagene, which extracts columns of genes from supplementary tables. Genes are given as human symbols even where the study used another organism, and not in the table's order.

Column: Data_Sheet_1.docx-0-Gene_symbol
Caption: System (Bio-Rad, USA), as described previously (40, 41). Chicken-specific primers for the targeted genes (**Supplementary Table 1**)  Click here for additional data file
Genes (10): CAT, GAPDH, GSTA3, GSTO2, GSTT1, HSPA1A, HSPD1, MAPK8, SERPINH1, SOD1
